Paper: PMC11875776
Source: Rummagene, which extracts columns of genes from supplementary tables. Genes are given as human symbols even where the study used another organism, and not in the table's order.

Column: CAS-116-613.nxml-TABLE_1-Target
Genes (5): PTK2, FAP, LRRC15, CXCR4, IL1A
